Paper: PMC10786693
Gene lists read by software from the paper's tables and supplementary files (Rummagene). Names were converted to human gene symbols, whatever the organism studied; row order is not kept.

Column: jci-134-164274-s132.xlsx-Table_S1A_E690K_vs_corrected-Unnamed_2
Genes (1188): SCARA3, LRRC9, HIVEP1, KIF15, ZNF587B, APOA2, COL4A2, ZBED8, RHBDF1, PDE3A, HHLA2, PLAUR, C19orf67, RUNDC3A, KRT20, CAPS2, PLAU, BAIAP3, SYNE3, APOB, L1TD1, PDLIM3, COL6A2, LRRC10B, SEMA3G, HOXB9, CCDC125, WNT4, DPY19L2, RPGRIP1, PCDHA2, NRTN, CDKN2C, TRIM58, FGF18, ANO9, ARL10, TMEM45A, MAFF, PRODH, ARRDC3, PHYHIPL, ZNF528, C11orf71, PPP1R3B, ZNF229, ZNF860, RIPK1, UPK1A, GPR37, DAB2, GREB1, HMGN5, TNFRSF1B, CCDC184, RND1, SULT1B1, EDIL3, ASS1, SOSTDC1, DDIT4, CYB5R2, OIT3, PKIA, HOXA11, CXCL5, ZWINT, FAM234B, GRHL3, LURAP1L, SBDS, KCNMA1, SLC45A2, CPAMD8, PPRC1, SPATA6, DACT3, PNO1, NPPC, LAMA2, DEPDC1, DTL, BDH1, C8orf48, KRCC1, PRIM2, TCF4, KCNQ1, NEFH, SIX4, STX11, KIF2C, COL4A1, F5, POU3F2, RCOR2, RAB39B, KSR2, IGFBP1, CENPW, PCDH18, CD38, SLC38A2, SLC38A11, AQP5, PGBD5, EID3, MMP13, SOBP, INTS13, SLC1A1, GFOD1, FAM229A, ADAMTS19, DIO1, ZNF311, MTTP, TAP1, EID2B, NDUFA7, PIM2, KBTBD11, WNT7B, ZNF880, GPER1, CDKN2B, EGLN1, PSRC1, SLC8A1, ETS1, PODXL2, DOCK10, SLCO4A1, ANGPTL4, HBEGF, THAP10, STK32B, PTGER4, ZNF215, AMIGO2, TNFRSF9, FAM111A, ORM2, AOC2, INHBE, NAGS, CPEB2, YKT6, TLCD5, GDF9, NCAPD3, CCNA2, BNIP5, MMP10, FADS3, HDHD5, MPV17L, FAM110C, HERC5, SKA3, ARG1, CENPI, LGALS4, SLC47A1, AFF2, PXDN, SERPINA6, S100P, CYP2C8, IYD, UBE2T, PCYT1B, TBX10, FANCD2, ATL1, SPC25, HERC3, RBL1, BNIP1, CKB, CDCA8, LSAMP, KIF11, PER1, LVRN, RASSF1, CLDN5, ARHGEF39, SLITRK5, CD247, ZKSCAN1, MNMIP1, ZNF844, SGPP2, TEDC1, KIF22, PRKG2, POLA1, KCNN1, EFCAB11, TIAM1, INSIG2, NR1D2, ARHGEF37, MASP1, RIMBP2, FANK1, FAM162A, CHRM3, SMTNL2, SLC16A14, HMMR, SLC17A2, WNT9A, KCTD11, ANKRD34B, NKD1, SOX8, STAMBPL1, IGSF9, CRISPLD1, SLC13A5, ATP8B3, FOXI3, SCNN1B, GABRR2, ZC3HAV1L, GFPT2, RIMKLA, PIAS2, CSF2, HEPH, PNPLA2, SLCO3A1, GAS7, LBP, WNK2, AURKA, HOXA10, WDR17, DSP, TPX2, DPYSL4, SPSB1, ANO5, CDCA5, PTHLH, LONRF2, KIFC1, STEAP4, NFKBIA, SPRY3, GTSE1, ADM2, ESCO2, TLE4, FABP1, MYBL1, YTHDF1, NEURL3, SHISAL2B, APOA1, NUF2, ALOX12B, HSPA1A, DUSP5, FRAT1, UBXN11, SCAMP5, MYO3A, TERT, GPRIN1, SAXO6, CFAP44, ALDOA, DNAI4, STK31, TRAIP, GIPC2, RGS5, TROAP, MNS1, NPFFR1, APLP1, PDPN, SLC7A6, S100A4, RUMY2, UBALD1, PGF, CCND2, DDC, BEND5, NYAP1, WNT5B, PNMA8A, MAD2L1, C1R, KIF20B, TIMELESS, FGF11, DDR2, TNC, NAP1L5, ZBTB8B, ANOS1, ARHGAP28, LSMEM1, NRG1, ZNF395, DLK1, SERPINA3, TMPRSS11E, DRC9, CHTF18, SRGAP3, RAD51AP1, NEK2, HUNK, KLHDC9, KISS1R, HLF, RRM2, CHST2, SYNDIG1L, UCHL1, ITGB2, USP36, DUOX2, ROR2, SLC19A3, GINS2, SEPTIN3, SSTR1, AGMAT, F8, CFAP251, RAD54B, IFT70A, FGG, XKRX, BCL11B, EIF3C, IRF5, PRR15, PPP1R3C, TYMS, TIGAR, ROBO2, ZNF555, NCKAP5, LYZ, NFKB1, TYRP1, MYOM3, DYSF, C20orf204, ASCL5, PNCK, HASPIN, GDAP1, GAS2, ATF4, C5orf34, DNAJC22, DDX21, DNAI3, MELK, LMNB1, CHGA, SLC20A1, NKAIN1, CNMD, ADAM2, CDKN3, KDR, CHST7, EFNA3, AEBP1, PLK4, IRAK3, PKHD1, GYS1, NIPAL4, DNAH7, TMPRSS3, RGS1, PEA15, GNA14, ZNF460, APLN, ETV7, LOC102724197, SLC17A4, MAP7D2, RIPK2, ACHE, RBKS, SPINK1, CYP46A1, CCDC150, TRPC6, ALDH3B2, TAF1D, CEP128, CHST9, ABHD5, OXCT1, RNF223, SPATA46, DPEP1, DMBT1, SGK1, DMC1, FBLN2, CXCL2, USH1C, PIM1, ZNF568, ADAM19, SACK1B, ZBED6, POF1B, L1CAM, RASD1, PFKFB4, AHNAK2, SPMIP8, SPIB, MCAM, LYPD6, TAC1, MYBPC1, CRY1, FAM13C, SGIP1, ABHD12B, MCM8, HNF4A, RHBDL1, MYO1A, RASA3, DNAAF4, CDCA7, KLHL32, SULT1E1, KIF6, CCL20, GATA5, PNMA6A, KIF24, CSRNP3, CYP27B1, STMN3, BRCA2, CPLX2, BLM, PARPBP, CXCL3, DCLK1, GREM1, STOM, NCAPH, LRRC34, ALDH1L1, ASTN2, ACOT4, CD8B, WDR62, ZC3H12A, CORO1A, CACNA1E, PHLPP2, OTUD1, MYC, ZNF501, ITIH2, FNDC10, CKAP2L, NPW, PPP1R1B, NFIX, ZKSCAN3, MYLK, ESPN, EBF4, SACK1D, RNF150, LAYN, PLA2G12B, GEM, HSPA4L, AJM1, TEDC2, GRIN2C, EDN1, FIRRM, H2BC15, NCAM1, HHIPL1, DUSP10, TCAF2, SPEF2, C1orf159, FYB1, GSTA2, SLCO2B1, RNF157, CXCL16, POLA2, NME5, CHAC1, A1CF, CENPE, FGB, STKLD1, RIBC2, NAALADL2, KIF4A, THPO, CDCA3, F2R, IL7, FOXQ1, THNSL1, C2, RGPD8, NR0B1, LONRF3, IRAK2, NES, FZD1, C21orf58, RUMY4, VWA5B2, FBXO15, OMA1, SMO, SPC24, CDR2, CAMK2N1, MICAL2, CREG2, RASGEF1B, HENMT1, YPEL4, KCNK6, PCDHGA11, PAH, VSIG1, DUSP8, CIP2A, MAOB, KYNU, CERKL, AEN, CDX2, CSF3, G0S2, TTK, FLNC, SPA17, SPHK1, CLDN11, IL23A, PBK, PSTPIP2, RUMY1, FAM181A, ZMYND15, PCDHGB4, KDELR3, SERPINA10, ERFE, RNF175, TTLL2, PDE4B, NPTX1, ACOT11, HERPUD1, KCNAB2, JDP2, FBXO32, CA2, ANLN, ADAMTS20, OIP5, NUSAP1, HELLS, HSPA1B, PLPPR1, LCN9, NEFM, THAP2, IFI30, PSMB9, KCNJ8, ANTXR1, YRDC, SULT1C4, BATF, GJB1, BLACAT1, CCDC198, NRP2, HOXA3, IL32, MAFA, CD83, SACK1A, BMP7, BCL2, DDIAS, PCED1B, FOSL1, UHRF1, SUSD5, ADRB2, KLF9, PALD1, AVPR1A, E2F8, HDAC5, LRRCC1, C2CD2L, AFP, PAQR5, FXYD5, SYNGR3, EGLN3, TCF19, ECHDC3, SHISA6, IGF1, PLIN5, LOXL1, GINS1, RAB33A, ADM5, DIPK1C, LHX4, SMOC2, C11orf96, GCNA, SLC10A1, STC1, CFAP263, AURKB, TXNRD2, SLC6A11, UNC5B, CIMAP2, LRRTM1, EDDM3B, NOG, GRIA3, ZNF598, SH2D6, SDSL, RTKN2, TCN1, EPHA3, RAB4B, FOXM1, CCRL2, CCDC121, ATP2A1, TULP2, LPAR4, SLCO2A1, HES4, HHAT, NPR3, OVOL1, GPR146, DBF4B, DGKK, FAM177B, SULT4A1, BHLHA15, DOK6, MIS18A, MATN4, STXBP6, CLDN18, EEF1A2, MYLIP, ALB, IL6R, MAT1A, HOXA13, PLCL2, NXT1, TTC34, ALDH1L2, PXDC1, LCN2, LRRN1, ZBTB2, ADAMTS17, CCL4, TSPAN8, CNTLN, ZSWIM5, HYPK, SPOCK2, GVQW3, TTR, CCNF, GRB7, CDK1, ERCC6L, RND2, SLFN12, DACH1, NR5A2, TM7SF3, ADAMTS18, PTCHD4, SLX4IP, SGO2, MT2A, HECA, ZFHX2, NRCAM, ARHGEF4, ACTL10, CCND1, FGFBP1, NFKB2, CEP295, RASL11B, KCND1, GMPR, BUB1B, KL, FANCI, ADCY2, NLRP1, AFG2A, PKMYT1, ZBTB43, KNTC1, CBX2, PCSK1N, PIMREG, SKA1, MYBL2, EPPK1, NDC80, FMOD, CASTOR2, ADAMTSL5, FAM222A, ATP6V0A4, UGT1A6, ADCY4, OPN1SW, AARD, NXF1, MAP1A, ALOX15B, TNFAIP2, B3GNT6, NCAPG, LAMB1, CDH17, CASKIN1, IFT81, TICRR, PDK1, CFAP96, RASGRP3, MOGAT3, IQGAP2, MYB, RSPO2, CDCA2, PRKDC, GAD1, MXD1, TNF, CFB, KCNC4, CERS1, DGAT2, ADGRA2, UST, POU6F2, RAB40A, ELFN2, VLDLR, DUSP2, CEBPG, CDH2, LRATD1, GRIK2, KIF18A, GNAZ, HSPA6, SORCS2, PLXNB3, FBXL7, GRIN2B, ADGRF4, SLIT3, DUSP9, KCNE4, ABCA13, DHFR, DSCC1, ZNF470, LRRIQ1, DOCK3, KLHDC7A, ARHGAP11A, LGR4, DMTN, SNAI1, SYT1, CENPF, FAM13A, CCDC74A, RRP12, CDC45, ARC, RAD54L, SAP30, GBP2, KIF20A, APBA1, TFAP2E, BIRC5, STUM, KCNN4, ZNF805, SLC30A10, ATF3, HEY1, TGFB3, ADGRL2, CNPY4, LCN15, SULF2, CNNM1, ARFGAP1, SYT14, RRAD, SIRPA, IRF8, ZC4H2, GINS4, CCDC171, SYDE1, PPFIA4, BACH2, SYNPR, PLAAT1, NAV1, COL9A3, SAP25, PDE4A, NCAPG2, DNAJB9, GPR85, BBC3, ZFP28, BRCA1, NREP, IL22RA1, ARK2C, KIF14, DSCAML1, PRIM1, RAB3A, SOCS1, ZNF221, CNTNAP2, SOD2, CYYR1, TFPI, SLC17A9, KRT19, IRF4, TMEM130, CENPK, UNC5CL, BRIP1, PTPRR, KCNH8, DLGAP5, MID1IP1, CD44, ZNF486, CTXN1, FANCB, TIMP3, FAM216A, IGFBP5, ASXL3, PPP1R15B, PEX11A, WNT5A, MMP1, DAPK3, GALNT18, MCM10, SLITRK3, ZNF214, GREM2, HSPA12A, PIGA, PHLDA2, SLC2A1, SGO1, PEX12, CEP85, PRRG4, VAV3, BRI3BP, COL26A1, CDC42EP5, RSAD2, CDH10, ANKRD65, PDE4D, HK2, UNC5C, KLF4, CEP250, MDH1B, INTU, KRTAP3-1, SNCG, PCLO, PSAPL1, C2orf81, F2, GLCCI1, SLC2A14, EXO1, RMI2, PLEKHA2, AR, SLC6A3, TRIP13, TVP23A, SLC39A5, CCDC15, ZMAT4, MID2, EPS8L3, CSF1, C2orf72, EFNA4, KDM4D, TSHZ1, BMP6, ATRNL1, ZNF730, CXCL1, KNL1, PLK3, PPP1R3G, SLC2A6, DDIT4L, MKI67, TMEM156, PTPRN2, SPTLC3, BOC, RELB, FAR2, DCAF4L1, MAP2K6, PIGR, MAFB, ENTPD2, TRMT1L, CNKSR2, RAD51C, A1BG, DNAH17, ACAP1, WDHD1, MAFK, CHRDL1, FOXO1, ZNF724, CPE, MMP2, LYPD1, SPDL1, IFNGR1, TSPAN2, SMAD9, MAGEE1, CCDC170, THBS2, KLF11, ESPL1, CYP24A1, DEDD2, CFAP45, ORC1, GADD45A, B4GALT5, TREML2, SMURF1, ZNF879, ABTB2, KCNE5, NPDC1, FANCM, MUC13, HJURP, CNTF, RIPOR1, VTCN1, ASGR2, SYT8, PREX1, BIRC3, ASGR1, TNS4, DAB1, AOC3, PIWIL2, OPN3, PMAIP1, KCNJ14, COQ10B, KIF23, AMBP, DEPDC4, ODAM, DENND2C, KIF18B, NEIL3, PRSS1, PTGIS, CASP4, VTN, CEP55, CEMIP, LARP6, MRPS6, ICAM1, MTFP1, LMLN, OPRD1, BUB1, NFKBIB, LRGUK, B4GALNT1, TNNT2, NR0B2, RRM1, MPP3, TAMALIN, TRPM3, GDF15, POU4F1, PCDH17, CEBPB, FZD8, CENPA, PIF1, VGF, SNRNP25, PRIMPOL, GDNF, ASB9, GPR68, TNFAIP3, ASF1B, CLSPN, MGAM2, PLK1, ATG13, CRYBG3, ENOSF1, RBM24, CD82, AHSG, SPAG5, ADH6, TGFB1, ENPP2, MXI1, PPP1R3E, KLHL3, NR1D1, DUOXA2, KCTD16, APBB1IP, ANKS4B, IRS2, CD55, CALHM2, STX1A, PCLAF, PFKFB3, DUOXA1, TLR2, SKP2, BARX1, TEX22, APOL4, TOP2A, XYLB, MCM2, OAF, GADD45B, ZNF22, DLK2, GALNT3, SOX21, POPDC1, GALNT12, HOXA9, TM4SF4, THSD7B, SPTSSB, FBXO41, TJP1, IFIT2, ZFPM2, ZBTB11, TNFSF14, TSPAN11, RGCC, STC2, GOLT1B, MFSD2A, AK4, CYP2W1, SHCBP1, RCL1, C18orf54, SEMA7A, PCP4, ANKRD45, COL8A2, UACA, KIAA0586, CYLD, PTAFR, COL2A1, URB2, CPB2, CD48, OVGP1, LCAT, CST1, C2CD4A, CD300A, TMPRSS5, ZBTB16, CCDC34, ARHGAP33, SAMD13, AMD1, USP42, FAM111B, CDC7, KLHL11, BMAL1, SMC2, KIF7, CPA6, SAPCD2, TNFRSF10B, SDC4, BMP4, RELN, E2F2, GLYATL1, ZNF658, C3orf18, LIAT1, CYTH1, GPR75, LRG1, POLQ, HMGCS2, ARHGAP18, MARCHF3

Column: jci-134-164274-s132.xlsx-Table_S1B_W308R_vs_corrected-Unnamed_2
Genes (217): LEF1, KLHL24, IL1R1, ADGRG2, CCDC183, TSPAN7, PAPSS2, DIO3, ENPEP, ICAM5, MPIG6B, KHK, PRRT2, NMNAT2, CFLAR, COL11A1, CCDC160, STRA6, SLC7A7, AKR1C3, WSB1, ABCC9, XYLT1, PLXDC1, IL23A, PTX3, CD44, THSD7A, SLC2A3, TCF21, HAGHL, CCDC169, CYP1A1, LRP2, IQCN, TTR, CCNG2, GCKR, VLDLR, PLPP2, NRG1, PLCXD1, MAP3K15, SPNS2, MB21D2, FGF11, PPP1R3B, POPDC1, FRMPD3, VIM, SLC38A5, CTHRC1, HPGD, CLDN18, SLC4A11, WSCD1, LCA5, TYMP, OPRK1, CYP1B1, ROR2, KCNF1, KIF21B, PGC, SLC6A14, KCTD16, UCHL1, GPC5, NNAT, TLR2, CHRDL2, CYP46A1, B3GNT7, C1QL2, ADCY8, CHI3L2, TMEM45A, RASSF9, COL6A2, PLCL1, FMN1, CEACAM1, MC4R, PDE4B, JAK3, FLNB, TRIM61, LPAR4, SLC1A2, MASP1, AARD, BLNK, AQP4, PACRG, RORA, PALD1, MTMR11, H4C3, NID2, CDKN2A, APOL4, CRYGN, SPOCK2, OPTN, ROS1, BIK, P4HA1, EPN3, AQP3, GPC3, CDCP1, GCNT3, EHD3, NOS3, THSD7B, ATP6V1C2, CORO1A, ZNF395, FLT4, MBNL3, CES1, AKR1C2, TXNRD2, NOD1, DOCK10, UPK1A, MMP2, WFDC10B, LRRC4, QNG1, ATG9B, HAL, FOXQ1, TBC1D8B, ADM, LRRC4B, MUCL3, GREM2, BEND5, KLRF2, CD36, BCORL1, ZNF365, PPFIA4, TERT, FGA, TRIM22, NDRG1, ADAM2, FAM228B, IL10RA, STEAP4, GAD1, CORIN, DUSP2, ZNF559, MYO1E, PABPC4L, AKR1C1, EID3, TNFSF13B, PWWP3B, IL1RAPL2, GPR20, ZDHHC15, TYRP1, VSTM4, NEK5, HHLA2, N4BP2L1, RAB4B, LCN9, FGFBP1, NAV2, STC1, ADRB2, BCL6, SERPINA1, GABRA2, SBF2, HAS1, HBP1, ITPKA, SLC41A2, SP5, ASPNAT, APOLD1, ABCG2, FLRT3, PLEKHA2, GREM1, FZD2, GPRIN1, STEAP3, NRK, PDF, BDKRB2, CDKN1C, PREX1, CNNM1, NDUFAF8, OSR1, CEMIP, PHOX2B, SDSL, EDNRB, EFEMP2, PLEKHF1, GPC4, ATP2B4, AFP, CEP85L, FOXP2, SPMIP8, GNLY, GUCY1A2, TXNIP

Column: jci-134-164274-s132.xlsx-Table_S2A_E690K-AG_vs_WT-AG-Unnamed_2
Genes (929): LRRC10B, APOL1, GATA4, MUC4, GREM2, SLC38A3, ADAMTS19, FTH1, CYTIP, LBH, NRG1, PKHD1, CBX2, FGA, INHBE, CELF3, TRIL, HBEGF, DNAH12, LCN15, C2, MYO18A, SPATA12, MTCL1, MEF2C, FSD1, MGAT4C, BIK, TMEM40, CPNE7, TREM1, SACK1C, CSPG4, TMSB15A, SLC6A4, SULF1, RBP1, TUBA1A, ZFP41, TRIM58, CHRNB2, LHX6, ZMAT1, MUC5B, RHBDL3, KCNF1, SLC39A5, NRXN1, HOXA3, NRCAM, ABCC3, RIMS1, RIMS2, TLL1, CCDC34, C14orf39, RBP4, KLF2, RTN4RL2, SCN3A, DACH1, DUOXA1, WDFY4, CEP15, UNC13A, MYZAP, SLIT1, CYTL1, PKP3, C2CD4B, IL16, STKLD1, MDFI, SPC25, GJB1, SLC38A11, KDELR3, KRT17, KCNK3, TMEM47, PCDH18, PYGM, TCF4, GNAZ, SLC5A5, C3, LILRB3, BATF3, KCTD12, IL23A, DISP2, EML1, DEFA6, NOL4, SLC7A10, TSPAN11, CTXND1, NPPA, CYBRD1, NPC1L1, RET, VSTM2L, SMTNL2, ADGRE5, SOBP, KIF19, FLRT2, CXCL6, ITIH2, UNC80, SOX21, PTPRN, SLC16A12, BCL11B, C8orf34, KCNQ3, SFTPA2, RORB, CTSH, NPHS1, GNAT1, GALR1, RNFT2, CDH16, NRSN1, SLC30A4, RBM43, LSMEM2, PRLH, ACRBP, CPLX4, PCDHB5, MSX2, SLC44A4, SLA, LRRC4, SELE, APOH, LAG3, PILRA, COL5A2, RIMKLA, PXDC1, ADGRF4, BHLHA15, NAALADL2, SASH3, ABCC8, SH3RF3, LRRC55, B3GALT2, KCND1, TREML2, PDE4B, PLTP, ATP12A, TMED7-TICAM2, BTBD3, RASGRP2, EYA4, TNFRSF11A, GPRIN3, DNER, TRAM1L1, SYNPR, NLRP1, TNFSF14, OSR1, NAPSA, FAT4, LGALS3, ERICH3, IL17C, CADPS, SPINK14, FGF20, FRRS1L, HLA-DQB2, AMOT, RAP1GAP2, ACP5, NPTXR, WNT5A, HP, SLC7A7, IFI30, SPMIP3, ASXL3, PARP15, MMP13, JCHAIN, SLC13A3, NRN1, RIC3, AMPH, CALCR, DSEL, GNG2, POU3F2, INHBB, SLC5A2, EREG, SERPINA6, TMEM176A, EGR3, ZDHHC14, LRRIQ1, TTBK1, CHN1, HSPA1L, MAF, RASSF10, ILK, PRG2, CLDN11, BAMBI, CNTN3, PPARG, DCX, ST18, LRRC36, PLCL1, NSG1, SIM2, PTPRZ1, LY6E, SPARC, PLA2G2A, SEMA3E, PVRIG, CTXN1, CLMB, DNAH1, CLIC5, NUAK1, VIL1, PEBP4, MYOZ3, FAXDC2, JPH2, HCN2, TINCR, SLC7A3, ZNF763, KCTD14, TMEM176B, OPRD1, CRIP2, DUOX1, PCLO, SLC26A2, STMN2, ASPNAT, SERPINA4, GGT1, RIMBP2, SYP, CACNA1B, BEAN1, ADD2, BAAT, MAP6, GPRIN1, A4GALT, RUMY3, ADAMTS14, MYOCD, PRLR, SAXO2, SCG2, GADL1, AFP, CAPN8, FXYD3, FCN3, ASCL2, NCKAP5, PTPRB, CSF3R, CAPS2, ALDH1L2, SLC5A10, ANTXR1, HSD11B2, LCN2, BDKRB2, TMPRSS3, PRSS35, HHLA2, HR, ACTA2, CDH4, HEPH, CIMAP2, PODXL2, CCDC69, EPHA7, ASS1, FAM181A, CCDC33, GRIA2, BMP7, PCP4L1, TFAP2E, DACT2, STARD8, CFAP263, DNAAF4, SNAP25, ESCO2, MAPK8IP2, SMIM32, NR4A1, COL4A2, WNT9A, CYP2B6, LRCOL1, ADRA2A, EDN3, NEGR1, PARD6A, SLC6A11, FNDC5, CD68, FREM2, ANKRD45, FNDC7, SELPLG, TBX10, ITPRID1, CLDN2, KYNU, SDK2, SLC2A9, SYT17, SCGN, SLC28A1, XKRX, MIA, MAP2K6, COL16A1, CYYR1, ABCG8, SERPING1, CX3CL1, IL17REL, LGALS9, NEUROD4, HES6, NR4A2, DCAF4L1, DLL1, SLC26A9, SACK1A, ECM1, PTN, TNFRSF19, PRICKLE1, DNAI3, TEX15, SOWAHA, SYCP2, GABRD, LCP1, SPINK5, EDA2R, TRPM5, RASGRF2, VAV3, STEAP4, SFTPA1, ALOX15B, MARCHF3, CCN4, SMO, C2CD4C, ZNF717, ADGRB2, TNC, ZNF704, APOA4, CBFA2T3, GZMM, PLA2G4C, GRP, HSPA12B, SGIP1, SLC7A14, INA, FABP1, INSM1, SLC15A3, PHYHIP, HAMP, CPLX2, FGD3, WDR49, LILRA6, C1QL1, PCDH7, STK32B, SRPX2, CCBE1, SERTAD4, PDPN, BMP8A, GALNT16, HAS3, HLA-DQB1, FGB, AGT, KLHL14, PLPPR1, FREM1, SEC14L4, COXFA4L2, NABP1, TBR1, CCDC154, TRIM54, VSIR, CFAP95, CPA6, GK, CTSA, ZNF367, IFITM1, SMAD9, FSTL5, MILR1, SLC13A5, IGFBP7, CNR1, SFTA2, TRAF3IP3, NSG2, VGF, NEUROG3, FOXJ1, FSIP1, WEE1, LFNG, DDR2, MMP7, L1CAM, HPX, AANAT, FAM217A, KHDRBS3, SLC6A3, SUSD2, SLC6A17, GUCY1A2, ADAMTS18, DNAJC15, ABLIM3, LGI2, RPL29, SLC19A3, CD4, CTNNA3, FSCN3, HES4, CTAGE8, FBF1, EPS8L3, DSCAML1, ANKRD1, SST, ANG, NAP1L3, ESPN, F2R, C8orf48, STAB1, HAL, AKAP12, ALDH1L1, COL9A1, PDE1A, COL3A1, GNAO1, SEZ6L2, ARK2C, CFAP58, IL12RB2, SMIM1, KIF26B, IGDCC3, TRH, C4BPA, LMX1B, ATP2A3, ABLIM2, SPTB, IL13, SMOC2, KRTDAP, GPR179, ELF5, GPR20, IRAK3, ITGB8, GREB1, PPARD, CCKAR, RNF225, NKAIN1, ORM2, CALCA, CD248, LTBP1, STAB2, SERPINA5, SCNN1G, CDK5R2, MYH14, ASCL1, UGT2B15, JSRP1, PRSS3, CFAP54, GNG4, IGFBP5, CRYBG1, BCL2, FAM171B, ADAMTS5, KDR, PCDH17, TRIM72, SCN4B, DEFA5, TFPI2, C17orf113, OLFML3, BTBD17, ASB9, LMO2, CTNND2, IL21R, ADAMTS16, TACR2, TAGLN3, WFDC10B, ELF4, RTL5, FOXC1, TPPP3, XKR7, HEPACAM2, FAT3, ZNF488, GDA, OSM, SERPINE2, SPON2, FOXH1, CSRNP3, CIMAP1A, NCAM1, RXFP4, PDE10A, F2, ABHD12B, HAVCR1, RAB3B, FRAS1, GRIK5, RUNX1T1, SRCIN1, FIBCD1, CELA3A, FAM209A, PCSK2, TCEA3, ESRRB, CES3, TAC1, NEUROD1, GPC2, UGCG, C11orf96, LPAR4, IGDCC4, CDKN1C, EDDM3B, SCN2B, PRELP, H2BC5, CDH15, RPL14, ADAMTS7, MYT1, TBC1D2B, PPP1R27, ADA, PLP2, PRRT1B, PIGZ, CYRIA, PPIB, ARHGAP28, LRIT3, CPB2, ROBO2, TMEM178B, KNL1, SYT4, DUSP15, SPDEF, SOX15, TUSC1, CD79A, KCNQ5, CASP4, DRC11L, LONRF3, AP3B2, MFAP4, TTC24, SYT8, AZU1, EFNA2, ADAM19, H1-2, ASRGL1, EGR2, PMF1-BGLAP, KIF5C, MRC1, KIF5A, LY96, C19orf73, CAPN6, PCP4, CNNM1, CFAP74, C5orf63, CSF1R, MYCN, ESRRG, PCDHGA11, NYAP1, SDR16C5, ZMAT4, ERICH5, CDH2, ARID3C, SLC2A12, FUT3, CHST6, TMEM63C, USP2, CACNA2D1, LBP, TESC, CAMK2B, AQP11, DLL3, ZNF34, TACC2, ADAMTS9, SCNN1B, SYT2, FGF17, NICOL1, WNT7B, PRSS1, RIPPLY3, LAPTM5, LIMD2, SERPINA1, CFP, NHS, CD200, GGT5, ADCY4, IGSF9, TEDC2, PLSCR2, ADGRL3, WNK2, COL9A3, MYBPHL, AFF2, TFCP2L1, COL4A1, SYT5, HORMAD2, PCDHGB2, CES1, ALKAL2, SYT13, FKBP11, EPHX3, AVPR1A, IGFBP6, ST6GALNAC3, MEP1B, S100P, CTRB2, PXDN, PNMA8C, IFITM2, ZBTB8B, LRATD1, UNC93A, ORM1, TF, IGF1, THSD1, POMK, SERPINF1, HEG1, PKD2L1, ABCA8, DGAT2, NPPB, SLPI, DUOXA2, GFRA1, RASAL1, TNFRSF25, LDOC1, GYPC, BEND5, ADAMTSL2, SCUBE2, MYBL2, PDGFA, KCNK6, EXTL1, EDN1, PLD5, RASGRF1, GOLT1A, SRRM5, LRG1, KCNN1, PCSK1, ZCCHC18, LZTS1, DCDC2, ANGPTL2, SLCO2B1, CEACAM21, SCGB3A2, TTR, ISLR, FNDC10, RHCE, HNF1A, SYNDIG1L, STAT4, APLP1, PITX2, MSMO1, BTBD16, SSTR5, HCAR3, CDHR5, MUCL3, KCNH6, ACKR3, ZNF441, PRR19, DNAH6, CPS1, COL9A2, DNAAF3, ADAMTS6, TNNT2, PLEK2, TIMP3, PDZD4, CCR4, SLIT2, RNF152, DERL3, FBN2, NR4A3, PTGS2, CNTNAP3B, GAS2, IL18R1, DHCR7, FAABTP, PTPRR, TM6SF1, SLAMF7, CFAP210, NFASC, DDC, EFR3B, PGC, SLC28A2, BDKRB1, STMN3, STXBP6, TSPAN18, GPR158, STRA6, SFTPB, CCL4, CCR3, CCDC160, CHI3L1, FMN2, FXYD5, LPAR6, ADM2, CACNA1E, IFI16, SCN7A, AQP5, DOK6, NIM1K, DDN, GOLGA7B, ZNF528, CHRNA2, SEMA6B, RNF223, SLC17A9, H2BC12, GDAP1, CFB, PAX5, SLFN12, SLC7A9, HOMER2, TMOD2, KCTD16, TNXB, MYBPC1, PIGR, SEMA3C, MT1X, PCOLCE, ADGRB1, AMIGO2, SALL3, CACNA1A, HSD17B2, H2BC15, WNT11, ADCY2, LBX2, IQCN, CALHM5, SLC1A3, AGR2, CDH7, RGS4, LGALS4, BATF, GAD1, RAB39B, KLK14, SPOCK2, PGBD5, SCG3, SOSTDC1, PLSCR4, ARNT2, SOCS2, GRIA4, HABP2, CXCL17, IRX1, PAPPA, RIPOR2, INHBA, PCSK6, SEC14L6, NMRK2, ADAMTS20, TGM2, TFPI, CD44, NFIX, UBE2QL1, INPP5D, STUM, FAM13C, FEZF1, CCRL2, KLK12, ELAVL2, CHGB, SCAMP5, FAM86B1, GCK, USH1C, PIWIL2, KCNN4, SHISAL2B, SOX4, SFTPC, GABRE, MATN2, TRPM3, CHGA, SRRM3, TRIM4, H4C9, TPM2, NKAIN2, SCD5, OLFM2, SMPDL3B, PALM, CHI3L2, FGG, TGFB3, SLC38A5, PI3, TRPV6, KCNJ5, COL4A4, BST2, TP53AIP1, CRISPLD1, SAMD15, SLC46A2, FREY1, ARL5C, AR

Column: jci-134-164274-s132.xlsx-Table_S2B_W308R-AG_vs_WT-AG-Unnamed_2
Genes (675): BRDT, SLC7A9, H2BC18, CASP4, RGN, ESAM, SLC2A9, KRT17, JRK, SRRM5, IL12RB2, NLGN3, TMED6, SLCO2B1, C2orf66, GPX2, HKDC1, NR1I2, CCL4, ADAMTS7, PLA2G12B, PLXNC1, F10, CD36, PACSIN1, VTN, LBX2, C18orf54, HSD17B2, PCDHA1, SCD5, CDKN2A, NPPB, PDPN, TMEM150B, TRIM58, TREH, IGDCC3, MYZAP, TMEM59L, GCHFR, MYH14, APOC3, ITGA10, FAT3, LRCOL1, ADCY5, CA3, CCDC125, HNF4G, SEMA3C, KREMEN2, CDKN3, SCNN1B, THEM5, ZNF367, MYRFL, ABO, SLC13A5, BEND5, GJA3, SLC34A2, PALMD, PCDHA7, SBSN, PLAAT1, IGF1, ADCY8, PHETA2, CYYR1, DLL1, SLC5A10, TNFSF14, OSM, JAML, EDNRB, TRPM5, ADPRHL1, PTPRR, CDH16, PRLR, TCEA3, FAM13C, FABP1, H1-10, KDR, CIMAP1A, TTR, LYPD6, LRRC4B, SCN3A, SOX21, CNTN3, IFITM10, CFP, PRDM1, LILRA6, LIPT2, TPX2, TUBB4B, CDCA4, EXO1, TSPO2, SLC25A41, IGFBP6, SPC25, C11orf96, GPC5, CSDC2, AGTR1, ASPDH, GPR35, ZNF717, FBXO43, ESPN, SIM2, REEP1, HS3ST1, CPNE7, EPPIN, ST3GAL1, LRRC10B, APOH, C5orf63, ST3GAL5, CPLX4, LMO2, SMTNL2, MYO3A, RIMKLA, CNR1, COL5A2, AOC2, FAM167A, MTTP, NIPAL2, OLFM4, BATF, PCDHGB5, TRABD2B, STARD8, AKT3, SOWAHA, TUSC1, SLC5A5, CKAP2L, C6, GLIPR1L1, WSB1, KHDRBS3, H4C16, CDC20, ROBO2, OIP5, VAV3, MYCN, APOA1, TRIM54, PDZD4, TMEM176A, TMPRSS3, FIBCD1, ZNF34, RBM24, AMBP, SYT8, A1CF, AZU1, BEX5, BMP7, POF1B, LY6E, SLC2A1, ALKAL2, FUT9, ZNF528, LMX1B, MAMDC2, MIA, BST1, SLC5A2, CFB, PPFIA4, RFX6, SACK1C, TRIM55, JSRP1, LYPD1, GC, PIP5K1B, ERMN, SEPTIN12, SLC44A5, THRB, PPP1R27, CCDC34, KIFC1, NUF2, HJURP, FOLR1, A4GALT, GAL, FOXJ1, VIL1, IQCN, IL13, GPR68, CAVIN3, APOA2, DDN, LSMEM1, MPV17L, MILR1, TMSB4Y, CDH2, CYP3A5, TNFSF15, KCTD16, ENO2, IGFBP7, UBE2C, WDR38, HES4, HOXA3, CD14, TNFSF4, F3, FREY1, CD38, PDE6C, BMP8A, PTPRD, RORC, OAS3, UGT1A6, TTC24, C2, CCKAR, ADAMTS19, RNF183, CEBPZOS, GABRB3, AURKB, AVIL, KIF2C, EPS8L3, TWNK, HPDL, CYBB, S100A4, F2, DDR2, TEX52, ANKS4B, RGS9, SLC28A3, ADGRF3, MYBL2, RDM1, NRN1, CCNP, PKP3, PKD2L1, SLC51B, SLC16A14, ADAMTS5, RASGRP2, LLPH, KIF19, MYLK4, ITIH2, ARC, GALNT18, NCAPH, SMOC1, LRRC71, SPAG5, TUBB6, KLB, FGFBP1, RPP40, NBPF20, CLCF1, NDC80, BEX1, CCNA2, UGT1A1, ANXA10, ESCO2, GCNA, ADAMTS20, MKI67, TAF4B, GRAMD1B, NUSAP1, PARP15, MFAP2, S1PR4, C1S, ADCY9, CPB2, STK32B, SORCS1, TBX3, NID2, SMO, FGG, GABRR2, PCDH7, FXYD6, SLC7A7, GDA, CDCA2, C5AR1, LRIT3, SULT1A1, SPINK14, UGT1A3, LANCL3, TCF19, NEUROG3, CCDC188, FOXO6, FAM43A, PCDHGA11, IGFBP3, CFAP221, LFNG, ZNF132, KRT23, LMO3, MGMT, BCL11B, HGD, SLC26A5, DCAF4L1, C14orf39, HNF4A, TCAF2, VSIG2, CES1, GZMM, EFNA2, CHRDL2, SLC25A47, RELN, KIF5C, MGAT3, BATF3, ASGR2, FLNC, APLP1, SLC6A11, CD48, MYEOV, PCDH17, ANKRD34B, PTN, HPGD, SPTBN5, HAPLN4, MT2A, H2AC6, FPGT-TNNI3K, SLC28A1, CCRL2, PLA2G2A, ZFP41, HPX, SPINK5, ZBTB8B, BIRC5, PVRIG, CDH4, RUNDC3A, LILRB3, CPS1, TMEM47, GATA4, SERPINE2, SPOCK2, RNF225, SCN7A, ABCG1, KISS1R, PLA2G4C, AOC3, CENPW, XKR5, FNDC10, KLRG2, LCN2, ABLIM3, SLC4A10, HMGN5, TF, LRRIQ1, PCSK6, FBLN2, PROM1, CDCA5, AHSG, ANGPTL4, SULT4A1, CHSY3, DLEC1, KLHL14, SOX14, RPS6KL1, E2F7, DAB2, COL11A2, FSD1, SLC46A3, PGF, CFTR, IL17REL, CD300A, TNNT2, TINCR, TUBB2B, THSD1, MTFP1, CA12, IL10RA, KCNV2, NBL1, CSF1R, ALDH8A1, PODXL2, PLEKHA4, ZWINT, GALNT16, TMSB15A, NAP1L3, SYDE1, TFPI2, C3, KCNMA1, TMEM176B, ASF1B, USH1C, LOXL1, MYBPC1, CALHM5, TP53AIP1, CDCA3, WNT9A, GRM2, CCNF, RAD54B, SFTPA1, GLT1D1, ACVR1C, NPW, SCGB3A2, IQGAP3, PYGM, SPATA12, STMN2, C21orf58, DUOX1, CD79A, CDKN1C, B3GAT1, OTX1, TM4SF4, TUBA1B, ETS1, HS3ST6, CNTNAP3B, PCDHB5, GAS2, SPTSSB, COXFA4L2, PCP2, SLC39A5, SCN2B, MATN3, CAPS2, SPINK13, LGALS4, GYPC, NATD1, FBXO15, SCNN1G, LEAP2, FZD2, IGF2, RGS1, ALDH1L1, ESRRB, NEURL1B, NMB, ARL5C, FAM151B, RRM2, TUBB3, PLSCR2, TRIM4, NMRK2, SPC24, RAD51AP1, HP, TUBA1A, CRLF1, GPRC5B, HCN2, CLTRN, ELFN2, MNX1, SELPLG, CEACAM21, KCNC3, UPK1A, STAB1, GRIP2, FGA, SLCO2A1, SOX15, PCP4, PIK3AP1, AMOT, PLSCR4, ANKDD1B, S100A14, EGR2, APLN, CDKN2D, SNCAIP, ORM1, CCND1, SLC16A3, F5, ADRB1, HHLA2, MGAT4A, CENPA, SLC6A4, HNF1A, CACNA1E, KIF15, GARIN1A, SFTPA2, ABCC8, DNMT3B, FAM209A, MPP2, FAM194C, OIT3, RPS6KA6, KCNN1, BARX1, C4BPB, SASH3, SLC2A2, OVGP1, CDKN2C, GREM2, ABCC2, GABRE, A2M, TMEM37, ASCL1, FBXO32, TFCP2L1, NHLH1, CHST2, PCSK1, ZNF239, IQGAP2, SACK1D, ADM, STC1, TMED7-TICAM2, DENND2D, CASKIN1, SHISAL2B, ARRDC3, TLCD3B, HILPDA, PAQR4, SLC6A3, GRIK2, PKMYT1, TBX10, TPM2, LGI3, NUPR1, SLCO3A1, ALOX12B, RBM43, MYADML2, KCNQ1, TRIM72, BIRC7, PAH, CECR2, INHBA, PIM3, PIGR, BACH2, SOCS3, HAVCR1, F2R, HLF, MUC12, PLGLB1, JAZF1, SLC6A2, KCNF1, NPFFR2, SLC39A4, FGF18, PFKFB4, AHNAK2, SERPINA6, GRIA2, SYT11, APOB, LBP, SALL3, ERFE, CORT, AGT, AKR1B10, SERPINA4, ITIH1, STRA8, LYZ, TAS1R1, FJX1, LDOC1, B3GNT6, FSCN3, BAIAP2L2, IRAK1, NR4A1, IGFBP5, LAPTM5, XCL1, FBXL7, ESPL1, ID4, DNAAF1, SKA1, EFCAB12, ALB, MYO1G, KNL1, CEP55, GALNT5, PBK, FBLL1, BTC, CYTIP, FGB, EGR3, SYT13, SERPINA1, CATSPERE, GLYATL1, SSC5D, MPP1, PKD1L3, CYP19A1, C5orf34, PRDM16, ADAMTS6, LRRK2, CYBRD1, PIF1, ARHGEF39, PIMREG, LCP1

Column: jci-134-164274-s133.xlsx-Fig_S2-FPKM_values_from_bulk_RNA-seq_for_each_indicated_transcript_columns_are_iAEC2_samples_n_3_rows_are_FPKM_for_each_indicated_gene
Genes (11): PDPN, NKX2-1, SFTPC, SFTPB, NAPSA, PGC, CLIC5, LPCAT1, TOP2A, ABCA3, SFTPA2
